Paper: PMC13649747
Source: Rummagene, which extracts columns of genes from supplementary tables. Genes are given as human symbols even where the study used another organism, and not in the table's order.

Column: v1.xml-Table_2-No
Genes (10): F7 ATP5PF F8 F12 F9 F10 F2 F3 F5 F11
